Paper: PMC3921226
Source: Rummagene, which extracts columns of genes from supplementary tables. Genes are given as human symbols even where the study used another organism, and not in the table's order.

Column: pone.0088889.s006.xls-Table_S4-Unnamed_8
Caption: contains known protein domains cataloged in InterPro [15] or Pfam [16]. As shown in **Table S5**  (XLS)  Click here for additional data file
Genes (101): UBA6, TCEAL5, SUSD4, TCEAL3, ZCCHC18, MINAR2, CMTM5, RPS6KL1, FAM171B, CELF5, RNFT2, UBE2QL1, NRIP3, C1QTNF4, ENTREP2, CSRNP3, SLC35F3, GNG4, IPCEF1, GPR158, FBXO41, TMEM278, TMEM130, PNMA8A, CPNE4, LRRC24, PRR18, RELL2, IGSF21, DIRAS1, AMER2, NWD2, RWDD2A, FAM131B, CLIP3, SLC35F1, GALNT9, SPHKAP, CBARP, TTC9B, FAM81A, ASPHD1, MTCL3, VXN, DISP2, GDAP1L1, WDR17, ELMOD1, RAB9B, LRP11, MAGEE1, BEND6, DIRAS2, VSTM2A, MANEAL, CPNE9, SYT16, VAT1L, KCTD4, VSTM2B, SERP2, TRNP1, SGTB, FBXO44, TTC9, C11orf87, PGBD5, WSCD1, ZMAT4, LRRC40, JPH4, VWA5B2, TMEM145, TAFA1, SLITRK4, NALF1, VSTM2L, FBXL16, LOC728392, COPG1, TMEM179, TAFA2, CCDC184, SLC39A12, MAP7D2, LONRF2, TMEM178A, TMEM59L, DZANK1, ADGRA1, SOWAHA, EPHX4, ASPHD2, NOL4, RTL8C, LHFPL4, PLCXD3, AMER3, TMEM91, BMERB1, CTXN2

Column: pone.0088889.s004.xls-Table_S2-Unnamed_8
Caption: retained 406 and 478 ISE genes in the two data sets (Table S2 and **S3**)  (XLS)  Click here for additional data file
Genes (471): ASPNAT, SLC17A6, NTM, VGF, NCAN, NTSR2, CNTN1, MYT1, RTN1, FBXO41, VSTM2B, TMEM59L, CRHBP, MYT1L, NAP1L5, NEFM, KIF5A, CADPS, KCNA6, CNTN6, CA10, ERC2, FBXO2, AAK1, RYR2, LIN7A, NEGR1, SLC6A1, BCAS1, SLC6A7, RGS7BP, RESP18, CCK, PTGDS, PODXL2, LRRTM4, CELF4, PCDH9, SLC8A1, TMEM130, DGKB, RIT2, STMN2, UNC5D, RELL2, CCDC184, CAMK2N2, KIF1A, SYT7, FBXL16, TCEAL3, DPP10, CNTN2, VSNL1, CACNA2D2, APLP1, COPG2, CELSR3, SYNGR3, TTBK1, SLC30A3, CRTAC1, CNTNAP4, SCN1A, VSTM2L, CRMP1, PDE1B, RPS6KL1, SST, CTNNA2, LGI3, FGF12, LOC728392, MMD2, PLP1, SNCB, TENM2, CAMTA1, IGSF21, SV2A, TMOD2, UNC13A, CASKIN1, KCNT1, ENO2, SYN1, SNRPN, KIRREL3, KCNQ2, PNMA8A, FSD1, NRSN2, CMTM5, RASGRF1, ARPP21, DPP6, AMER2, WASF1, PGBD5, TRIM37, CSPG5, SLITRK5, PTPRZ1, UGT8, MATK, STMN4, WSCD1, MBP, ANKS1B, KCNA2, VXN, PPP2R2C, LUZP2, SLC4A8, SEZ6L, DCX, ACSL6, NTNG1, TUBB4A, NALF1, DNER, GNG13, TMEM278, SEZ6, UNC79, TRPC7, SVOP, FAM107A, PLEKHB1, RTL8C, SCN8A, CACNA1G, MPPED1, TMEM145, KCNMA1, SERP2, GPR158, JPH3, AP3B2, DZANK1, EPHB1, LRP1B, ZIC1, UCHL1, SLC35F3, DUSP26, C11orf87, EGR4, B3GAT1, ADGRB2, ADCY1, FAIM2, RIMKLA, TRIM9, ARHGEF9, JPH4, SCN2A, SLC39A12, TMEM179, GRM4, LSAMP, ASPHD1, ELMOD1, ELAVL3, ATP1B2, DYNC1I1, COPG1, HCN2, DIRAS1, VSTM2A, SRGAP2, NAPB, FEZ1, RUFY3, GRM7, CALN1, GPM6A, PCDHA1, MANEAL, DCLK1, LONRF2, GABRD, PPP2R2B, HAP1, GABRB3, MOG, USP29, CALB2, GAD2, ATP6V1G2, GRIA2, VWA5B2, MMP24, STXBP1, RGS17, OPRL1, RRAGB, APBA2, MAP1B, RGS7, HECW1, GPR37L1, RALYL, CAMK2B, CSMD2, FAM171B, CLSTN3, PPM1E, IQSEC3, GDAP1L1, UNC13C, POU3F3, GNG3, TAFA2, CLDN11, SLCO1C1, SLC1A2, SEPTIN6, OLIG1, PCSK2, PDXP, BEX2, SYT4, PLPPR4, ZNF365, SLC6A17, LAMP5, GABRG2, PRKAR1B, GPRASP1, INA, PCDH10, RIMS3, NEFH, LRRTM1, PLPPR5, PCSK1N, GPR83, KNDC1, LRRC40, PPP3R2, HAPLN4, TCEAL5, NRXN2, CCDC92, ACTL6B, CEND1, TSPOAP1, CTNND2, CPLX1, RWDD2A, CPNE4, SUSD4, DDN, KCNC1, DMTN, NDRG4, ZCCHC18, SLC32A1, ABCG4, NSF, VAT1L, BRINP2, RAB26, LYPD1, SYNGR1, PDYN, SCG5, SLC25A18, KIF5C, KLC1, FRMPD4, ARHGEF7, GGT7, ZMAT4, GABRB1, PSD2, SOX11, SV2B, GPR162, NSG1, CSMD3, SLC7A14, KCND2, OTUD7A, SNURF, NOL4, ASIC1, PACSIN1, MINAR2, DLGAP1, TMEM91, CAMK2A, LY6H, KCTD16, SPOCK3, TAGLN3, UBA6, GNAO1, CACNG5, ELAVL2, OLFM1, AMPH, SLC22A17, RNFT2, CHGB, CPLX2, RASL10B, CHGA, RGS8, SYT1, GPR85, SLC24A2, GDAP1, AHI1, SYT11, MLLT11, GRIN2B, CDK5R1, OPALIN, HAPLN2, GRM5, ELAVL4, KALRN, SORCS3, CBARP, MAG, STMN3, TUBG2, CAMK4, CACNB4, KCNIP3, RASGEF1A, MAP7D2, MAST1, ADGRA1, NCAM1, PCDHA6, CPNE9, RAB33A, SMAP1, GPRASP2, SPOCK1, SYT5, GLRA2, EPHA5, LHFPL4, FAM131B, SEZ6L2, GAD1, DDX25, FBXO44, TRO, KCNAB1, GPR17, SGTB, HCN1, BMERB1, PHACTR1, GJD2, LRRC24, DIRAS2, LINGO2, ATP2B2, MT3, ASPHD2, NRGN, SHD, TAFA5, NSG2, SCG3, MDGA2, SNPH, TTC9B, SULT4A1, LRRC4B, CTXN2, BEND6, RAB3A, SLC24A4, NCDN, GPC5, SCN2B, NKAIN2, SNCA, SYNE1, UBE2QL1, DNAJC6, CPNE6, SPRY3, RBFOX3, OMG, FMN2, PRR18, SYT16, ADGRB3, ANK2, SLITRK1, DLG2, GRIA1, LRP11, MAP4, HPCAL4, FRMD3, TPPP, LIN7B, LMO3, AMER3, PREPL, BCAN, NTRK2, GALNT9, MAPK8IP2, CAMKV, RPH3A, SLC2A13, NRXN1, LGI1, PAK3, ASTN1, PNMA2, CHL1, SCRG1, GPRIN1, CBLN1, RAB6B, GRIK1, ITIH3, SYN2, RTL1, SPHKAP, NRCAM, GFAP, NRIP3, SLC17A7, MAGEE1, SH3GL2, THY1, KIFC2, SYP, UNC80, SCG2, AGAP2, HPCA, PNMA3, GRID2, TTYH1, MTCL3, GDF1, SEPTIN3, RAB9B, NXPH1, RUNDC3A, GAP43, PRMT8, KCNAB2, CBLN4, CHD5, CNTNAP2, PRKCB, ZCCHC12, MOBP, SYBU, SLITRK4, ALDOC, PTPRT, TRNP1, CCKBR, ADD2, MYO5A, CACNA2D3

Column: pone.0088889.s003.xls-Table_S1-Unnamed_8
Caption: redundant probes and retained 406 and 478 ISE genes in the two data sets (**Table S2**)  (XLS)  Click here for additional data file
Genes (398): RALYL, PCLO, RESP18, ELAVL2, SCG2, GAP43, NAP1L2, C11orf87, TAGLN3, SOWAHA, DAAM1, AAK1, SLC1A2, PTGDS, STXBP5L, OPCML, RAPGEF4, THY1, MBP, GLP2R, KCND2, MAP7D2, FAM171B, TAFA2, KCNQ3, NWD2, AMPH, NAPB, ASTN1, ELAVL4, ENO2, CNIH3, ZCCHC18, KCNQ2, GRM7, PLCXD3, STXBP1, PTN, PNMA2, WDR17, CAMKV, MOBP, TBR1, NSG2, PDXP, ARHGEF4, CELF2, CELF4, LRRTM2, ALDOC, CALB1, LRRC4, NGEF, KALRN, RASGEF1A, NOL4, SLC17A6, SEPTIN3, ELAVL3, RUFY3, SNCA, CMTM5, CDH10, CA10, SERPINI1, NTSR2, OLIG1, PGBD5, PRKCG, HPCA, PCDH8, RTN1, KCNJ9, SNAP91, VSNL1, GABRA1, PHACTR1, NELL2, RASGRP1, SLC35F1, GPR37L1, ATP2B2, ZIC1, AMER2, SST, ELOVL4, GPR22, FAM107A, GNG4, NAP1L5, NTM, NEFL, SV2B, IPCEF1, NKAIN2, CAMK2A, CRH, CSRNP3, STMN2, GPM6A, POU3F3, SLC12A5, KCNIP4, DAB1, HAPLN4, TRIM9, SLCO1C1, GRIA1, HOMER1, GABRG2, SLC24A2, BHLHE22, LY6H, SATB2, RBFOX3, GABRB2, ANKRD34B, EGR3, ADGRB3, CACNA1B, RAB6B, LSAMP, TRHDE, NALF1, NEFM, SLITRK4, SHANK1, CAMK4, NALCN, APBA2, CLVS1, RBFOX1, AKAP5, PCDH9, NCDN, ZNF365, CTNND2, ARHGEF7, CELF5, KCTD4, ARPP21, SLC4A10, RYR2, SEPTIN8, ADCY1, PTPRZ1, HPCAL4, GRIA2, SYT4, NPTX1, CEND1, SCN8A, TTYH1, GRIA3, HTR2C, KIF5A, ST6GALNAC5, CHN1, LAMP5, SCN2A, SPHKAP, TMEM178A, SYNPR, CAMK2N2, ARHGEF9, GABRA2, KLC1, DYNC1I1, MDGA2, CNR1, DGKB, LINGO1, LONRF2, LRFN5, HCN1, RNF112, CHL1, SLC1A3, DLGAP2, FOXG1, STX1B, RIMS2, EPHA4, DIO2, TAFA1, DNM1, LRRTM1, LRRC4C, OLFM3, C1QTNF4, ATP1A3, SYT13, RGS7, TPPP, VSTM2A, AK5, SNAP25, DIRAS2, EPHX4, DNAJC6, SLITRK1, ENTREP2, TRNP1, PRKAR1B, DZANK1, SLC39A12, CTXN1, SOX2, UGT8, KCNJ6, CNKSR2, SPOCK3, MAP4, KCNC2, NAP1L3, MAPK10, PPM1E, BMERB1, PRRT2, PLPPR4, GABRA4, FBXL16, SCN3B, NTRK2, RIMS1, SLC25A18, SYP, DSCAML1, TTC9, CACNB4, EDIL3, SGIP1, VGF, CLIP3, GABBR1, DCLK1, ADGRB2, SNRPN, GJB6, RORB, NTRK3, PCP4, KCNJ3, NRXN3, SHISA9, DNER, GRM5, VIP, ANKS1B, SCN2B, S100B, GPM6B, CHGB, DISP2, BRSK2, UNC80, GABRA5, GRIA4, ANO3, CDK5R1, SCN1A, FEZ1, NTNG1, ERC2, STMN3, SLC8A1, EPB41L4B, PRMT8, PLP1, PACSIN1, KCNC1, PRKCB, EPHA7, CCK, FUT9, LOC728392, GRIN2A, DPP10, NRXN1, CALN1, NPTXR, PNMA8A, CACNA2D3, LHX2, CHST11, CPLX1, ST6GAL2, GABRB3, SIPA1L1, BCAS1, KCNQ5, ADD2, KIF5C, ATP6V1G2, GNG3, PRDM8, NRGN, SYT1, ELMOD1, STMN4, NLGN1, PHACTR3, TMOD2, KCNA1, PPP2R2C, CPNE4, HECW1, VXN, KCNV1, GNAO1, DDN, SHC3, DOCK3, DLGAP1, PCDH10, NCAM2, SCG3, CAP2, INA, TENM2, NECAB1, PCDH7, RGS7BP, SYT11, SULT4A1, ENC1, NEGR1, OLFM2, KCNA2, RAB3C, FXYD7, SLC2A13, CAMK2N1, SLC6A1, SEZ6L2, CNTN1, PCSK2, NETO1, SYN2, SCG5, PTPRN2, CADM2, GRIN2B, MAGI2, SPOCK1, MT3, TAC1, C1QL3, RIT2, RGS4, GNG13, RGS17, GRM3, SYN1, TUBB3, NEUROD6, SYT16, APLP1, FRRS1L, PEX5L, GLRB, KCNT2, PREPL, SYNE1, CRHBP, FABP7, NDRG4, SLC7A14, GPR85, TMEM130, OLFM1, NRG3, TTC9B, PCSK1N, NRSN1, CBLN4, NRCAM, PAK1, DLG2, ATP2B3, TNR, GAD1, FGF12, KCNF1, KIFC2, GPC5, MYT1L, LIN7B, CADPS, RASGRF1, TRIM37, ERMN, GABRB1, LRRTM3, PGM2L1, MTCL3, LGI1, FAM81A

Column: pone.0088889.s005.xls-Table_S3-Unnamed_8
Caption: and expression selectivity and ranges from 0 (relatively well known) to 1 (relatively unknown, **Table S4**)  (XLS)  Click here for additional data file
Genes (640): HPCA, GRID2, FRMD3, GDAP1L1, RAB33A, TTC9, HAPLN4, CHST11, RAB3C, TRPC7, DLGAP1, FBXO2, RELL2, ELAVL3, BMERB1, GPR22, GABRA1, HCN2, CSRNP3, SCG5, AKAP5, CAMK2N2, SERP2, GRIA1, SULT4A1, SCG3, SYT4, RASGRF1, ELAVL4, PDE1B, IGSF21, PCDHA1, RTL8C, HECW1, HAPLN2, SYBU, SLC6A7, RNFT2, LYPD1, MBP, TMEM91, PTN, SPOCK1, SGIP1, KLC1, TAFA1, ATP2B2, GPR158, PCDHA6, USP29, NAP1L5, VXN, CLIP3, ELMOD1, MAGEE1, C1QTNF4, AHI1, PDXP, LRFN5, ZIC1, RUNDC3A, SLC12A5, CNIH3, ATP6V1G2, ADGRB2, WDR17, NRXN2, LGI3, MAGI2, PSD2, SEZ6L2, PTGDS, SIPA1L1, CADM2, GJD2, RAB6B, SNPH, CAMKV, UNC5D, RORB, CACNG5, LMO3, KCND2, OLFM3, ST6GALNAC5, VSTM2B, EPHB1, CELF2, CELSR3, PPP2R2C, CACNB4, MAP1B, SVOP, OLIG1, CTXN1, WSCD1, FAM131B, EPHA7, MPPED1, DGKB, ERMN, FAM171B, NRIP3, UBA6, PDYN, PNMA8A, KCNT1, CNTN2, SYT1, SST, LRRTM1, NCDN, CEND1, GLRB, CCDC92, CLDN11, CHN1, RRAGB, KCNA6, SLC7A14, KIF5C, FBXO41, CAMK2B, RTN1, DOCK3, EPHA5, CLVS1, CBLN4, SCN8A, ENTREP2, NSF, FRMPD4, SOX2, CBARP, MOBP, DPP6, KCNMA1, GLP2R, RASL10B, ADGRB3, DIRAS2, SNURF, RAPGEF4, RPH3A, ASPHD1, ENC1, CACNA1B, NRG3, RAB26, NSG1, FMN2, SH3GL2, MAP7D2, KCNQ2, RGS7, CRH, PNMA3, PCDH9, TMEM130, CAMTA1, GPR85, GJB6, IQSEC3, CLSTN3, GABRD, KIF5A, SYT11, FGF12, UBE2QL1, ELOVL4, RGS7BP, ACSL6, CELF4, GRIK1, GPRASP1, PLCXD3, CAP2, GABRB2, SHISA9, KCNA2, KCNQ5, CTNNA2, KCNF1, SNAP91, GFAP, COPG2, BHLHE22, GPC5, GABRB3, GAD1, TUBB3, ATP1B2, FXYD7, EPHA4, SYT13, ANKRD34B, SLC4A10, TAFA5, ABCG4, SLC25A18, EPHX4, FOXG1, TCEAL3, HCN1, DLG2, SLC6A1, GABRA4, NEFL, KCNIP3, NKAIN2, FAM107A, APBA2, LRRC4B, CALB1, BRINP2, RBFOX1, SCG2, DISP2, SYNGR3, HOMER1, GDAP1, SLC24A2, CSPG5, MYO5A, OLFM1, PRMT8, INA, PPM1E, TRIM37, JPH3, OMG, CAMK2N1, SORCS3, CALB2, CDK5R1, EPB41L4B, RNF112, TTC9B, RBFOX3, PLP1, EDIL3, PTPRZ1, CSMD2, NEUROD6, PHACTR1, ZNF365, RGS4, RESP18, RASGEF1A, SLITRK1, GAD2, ST6GAL2, AMER2, ARHGEF9, PCP4, CHGA, KCTD4, NRXN3, SNRPN, GPR162, ANO3, PCSK2, DIO2, SLC22A17, RIMS2, GPRIN1, ARPP21, TRIM9, ANK2, STMN3, SOX11, GABRG2, ATP2B3, DSCAML1, CNR1, RGS8, SV2B, VSTM2L, FUT9, BCAN, NTSR2, SLC6A17, LRP1B, SLITRK5, BEX2, SYN2, POU3F3, PNMA2, STXBP1, CTXN2, MATK, NAP1L3, RYR2, DYNC1I1, LY6H, WASF1, B3GAT1, DZANK1, KCNAB2, EGR4, SYP, OTUD7A, GABRA5, TSPOAP1, GPR83, RALYL, SV2A, RTL1, KCNJ6, TAFA2, AMER3, NETO1, SEPTIN6, PTPRT, GNG13, CHGB, MAG, TAGLN3, SYT7, ACTL6B, CCK, ALDOC, PRKCG, CPLX2, BEND6, SRGAP2, KCNJ9, TAC1, TRNP1, GALNT9, DDX25, GABRA2, NRSN2, VGF, APLP1, TRO, NPTX1, ASTN1, TMOD2, TRHDE, PTPRN2, DNAJC6, ASPHD2, TMEM178A, KIRREL3, DAB1, MDGA2, UNC13A, RASGRP1, UGT8, KALRN, PCDH8, NELL2, NTM, SLC2A13, NXPH1, GPR17, CMTM5, NCAM2, MOG, LINGO2, MTCL3, AMPH, AAK1, DDN, KCNIP4, TUBB4A, SYN1, KCNC1, PRRT2, LRRTM4, JPH4, TTYH1, CCDC184, LRRTM2, VSTM2A, NGEF, ADCY1, THY1, GRM7, OPALIN, FRRS1L, ARHGEF4, RWDD2A, SNCA, GRM3, PEX5L, GRIN2B, MMD2, NAP1L2, MT3, SEPTIN3, TPPP, PLPPR5, CBLN1, AGAP2, SATB2, ZMAT4, HTR2C, FBXO44, KCNQ3, PPP2R2B, TMEM59L, NTRK2, CACNA2D3, LIN7A, SHANK1, DAAM1, NOL4, MAPK8IP2, RGS17, SHD, LHFPL4, KCNJ3, CACNA1G, DNER, TCEAL5, LRRC24, SYT5, NTRK3, SLC30A3, CPNE9, SHC3, CAMK2A, CPNE4, SNAP25, SEZ6, LRRC40, RAB3A, SLC32A1, ITIH3, CRHBP, GDF1, SMAP1, GPM6A, CSMD3, PRR18, TMEM278, RIMS3, TENM2, LHX2, SNCB, KIFC2, ZCCHC18, GLRA2, TMEM179, DCX, DUSP26, NPTXR, UCHL1, RIMKLA, GRM5, VIP, PPP3R2, NLGN1, PAK1, UNC79, SYT16, CTNND2, GRM4, GAP43, SYNGR1, SEZ6L, OPRL1, PCDH10, PREPL, PGM2L1, SCN2A, SCN1A, NCAM1, TMEM145, FABP7, PCDH7, PAK3, RUFY3, GRIA4, VWA5B2, TNR, DMTN, GABBR1, MYT1, NEFM, LOC728392, SLC17A6, SLC39A12, NEFH, NCAN, PRKCB, DCLK1, MANEAL, FBXL16, HPCAL4, SLCO1C1, SPHKAP, LRRTM3, NRGN, SYNE1, MLLT11, EGR3, PRKAR1B, SLC24A4, PACSIN1, NRXN1, CELF5, STMN2, GRIA2, OLFM2, SPRY3, SCN2B, AK5, SLC4A8, IPCEF1, FSD1, MMP24, SLC1A2, LRP11, STMN4, DLGAP2, GPR37L1, C1QL3, MAP4, C11orf87, FAIM2, CCKBR, LSAMP, UNC80, GRIA3, S100B, LIN7B, SCN3B, BRSK2, GABRB1, PRDM8, CAMK4, MINAR2, SLC17A7, LUZP2, KCNAB1, NAPB, DPP10, DNM1, LAMP5, SYNPR, RIT2, GNG4, SERPINI1, GPRASP2, LRRC4, SPOCK3, ARHGEF7, STX1B, CRMP1, BCAS1, VSNL1, OPCML, PCSK1N, ATP1A3, PGBD5, MAST1, LRRC4C, NRSN1, CDH10, CALN1, CHD5, SLC8A1, RAB9B, GGT7, GNAO1, NALCN, ERC2, CPNE6, GPM6B, ADD2, STXBP5L, CNTNAP2, SLC35F1, NECAB1, SGTB, CHL1, CRTAC1, ANKS1B, MYT1L, RPS6KL1, CNTNAP4, HAP1, KCNA1, KCNV1, NTNG1, TTBK1, ASPNAT, ELAVL2, CA10, MAPK10, GNG3, ENO2, LINGO1, LONRF2, SCRG1, SLITRK4, NRCAM, FAM81A, PLPPR4, PLEKHB1, TBR1, ASIC1, PODXL2, DIRAS1, KNDC1, VAT1L, NALF1, NWD2, SLC35F3, COPG1, SOWAHA, CASKIN1, KCNT2, CADPS, NDRG4, KIF1A, SUSD4, ADGRA1, CNTN6, SLC1A3, SEPTIN8, FEZ1, PCLO, KCNC2, NSG2, LGI1, PHACTR3, RIMS1, ZCCHC12, GRIN2A, UNC13C, CPLX1, AP3B2, NEGR1, CNKSR2, CNTN1, CACNA2D2
